Paper: PMC6612054
Source: Rummagene, which extracts columns of genes from supplementary tables. Genes are given as human symbols even where the study used another organism, and not in the table's order.

Column: bgz022_suppl_supplementary_material.docx-0-Protein_name_OLINK; bgz022_suppl_supplementary_material.docx-1-Unnamed_1; bgz022_suppl_supplementary_material.docx-5-Unnamed_0
Caption: PAH (13). We included 118 chimney sweeps and 126 control workers in this study (**Supplementary Figure 1**)  Click here for additional data file
Genes (77): MSLN, CPE, TGFA, WIF1, SDC1, PPY, ICOSLG, ESM1, EGF, TNFSF10, IFNGR1, TNFRSF6B, ADAM8, ERBB3, CXCL13, FCRLB, ANXA1, VIM, TFPI2, IL6, CD70, CD160, VEGFA, TNFRSF19, KLK11, WFDC2, TGFBR2, GZMH, ERBB2, TNFRSF4, NECTIN4, ITGB5, ERBB4, CD48, GPNMB, GZMB, SEZ6L, CD207, TCL1A, S100A11, CEACAM1, FGFBP1, S100A4, ABL1, FASLG, MIA, CEACAM5, LYPD3, IGF1R, FADD, KITLG, SPARC, HGF, EPHA2, FOLR1, PODXL, LYN, CA9, CTSV, CCN1, RSPO3, RET, FURIN, CD27, CDKN1A, FLT4, AREG, TXLNA, ITGAV, GPC1, DLL1, KLK13, LY9, TLR3, FOLR3, SCAMP3, TNFSF13

Column: bgz022_suppl_supplementary_material.docx-0-Gene
Caption: PAH (13). We included 118 chimney sweeps and 126 control workers in this study (**Supplementary Figure 1**)  Click here for additional data file
Genes (90): TNFRSF4, KLK14, HGF, RET, WFDC2, VEGFA, LYPD3, TGFBR2, MDK, ERBB4, CD27, IGF1R, GPNMB, ERBB2, NECTIN4, TNFRSF6B, SDC1, FOLR3, EPHA2, TNFSF10, VIM, IL6, SEZ6L, S100A11, MSLN, PPY, CEACAM1, KLK8, RSPO3, IFNGR1, CD160, ERBB3, EGF, GPC1, MIA, SPARC, KLK11, ESM1, SMAD5, NT5E, FLT4, KDR, TLR3, TNFRSF19, FOLR1, FCRLB, PODXL, ITGB5, ADAMTS15, CEACAM5, ANXA1, AREG, CA9, CXCL17, CD70, CTSV, LY9, LYN, FGFBP1, TGFA, DLL1, ABL1, CD207, XPNPEP2, TFPI2, LGALS1, S100A4, CPE, ITGAV, KLK13, ICOSLG, CCN1, TXLNA, CD48, TNFSF13, CDKN1A, TCL1A, WIF1, METAP2, GZMB, SCAMP3, FADD, ADAM8, MUC16, CXCL13, GZMH, FURIN, FASLG, CCN4, CRNN

Column: bgz022_suppl_supplementary_material.docx-2-Unnamed_0
Caption: PAH (13). We included 118 chimney sweeps and 126 control workers in this study (**Supplementary Figure 1**)  Click here for additional data file
Genes (61): CD27, IL6, TNFRSF6B, KITLG, MIA, LYPD3, GZMB, ABL1, ESM1, FOLR3, WFDC2, EPHA2, TNFSF13, FCRLB, TGFBR2, TNFRSF4, TNFRSF19, ERBB3, ERBB2, TNFSF10, FASLG, CEACAM1, ICOSLG, GPC1, SPARC, CD70, VEGFA, EGF, GZMH, HGF, CCN1, FLT4, TLR3, ADAM8, FGFBP1, TGFA, AREG, CD48, CTSV, FURIN, KLK11, WIF1, ERBB4, SEZ6L, CD160, CD207, PPY, ITGAV, FOLR1, LY9, NECTIN4, DLL1, RSPO3, TFPI2, MSLN, CDKN1A, IFNGR1, CA9, RET, CPE, PODXL

Column: bgz022_suppl_supplementary_material.docx-6-Unnamed_0
Caption: PAH (13). We included 118 chimney sweeps and 126 control workers in this study (**Supplementary Figure 1**)  Click here for additional data file
Genes (39): CD27, CCN1, FLT4, CD70, WFDC2, TNFSF10, ITGAV, EPHA2, GPC1, FOLR1, RET, ICOSLG, CTSV, CXCL13, ERBB2, TGFBR2, SEZ6L, SDC1, FASLG, ERBB3, TNFSF13, CEACAM5, MIA, PODXL, S100A11, NECTIN4, VIM, ITGB5, LY9, IL6, LYPD3, VEGFA, GZMH, DLL1, CEACAM1, MSLN, CA9, WIF1, PPY

Column: bgz022_suppl_supplementary_material.docx-6-Unnamed_6
Caption: PAH (13). We included 118 chimney sweeps and 126 control workers in this study (**Supplementary Figure 1**)  Click here for additional data file
Genes (38): ESM1, TCL1A, FCRLB, FADD, TFPI2, TLR3, CD160, GZMB, IFNGR1, TNFRSF19, ABL1, SCAMP3, ADAM8, FOLR3, AREG, CD207, CDKN1A, IGF1R, HGF, TNFRSF4, TGFA, FGFBP1, CD48, LYN, SPARC, ERBB4, FURIN, S100A4, RSPO3, KLK13, TXLNA, CPE, ANXA1, KLK11, GPNMB, EGF, TNFRSF6B, KITLG

Column: bgz022_suppl_supplementary_material.docx-7-Unnamed_0
Caption: PAH (13). We included 118 chimney sweeps and 126 control workers in this study (**Supplementary Figure 1**)  Click here for additional data file
Genes (39): KLK11, CD48, CD207, PPY, CD70, ANXA1, CXCL13, IFNGR1, CEACAM5, CTSV, CCN1, MIA, TGFA, WIF1, TCL1A, SCAMP3, ERBB4, IGF1R, GPNMB, TGFBR2, GZMH, ITGB5, EGF, CPE, S100A11, FADD, S100A4, RET, SDC1, TFPI2, CA9, LYN, FASLG, VIM, ESM1, NECTIN4, TXLNA, KLK13, EPHA2

Column: bgz022_suppl_supplementary_material.docx-7-Unnamed_6
Caption: PAH (13). We included 118 chimney sweeps and 126 control workers in this study (**Supplementary Figure 1**)  Click here for additional data file
Genes (38): TNFRSF4, TLR3, ICOSLG, RSPO3, AREG, HGF, MSLN, FOLR3, CD27, KITLG, CDKN1A, ABL1, LY9, TNFRSF6B, TNFSF13, TNFSF10, GPC1, FURIN, FOLR1, SPARC, ITGAV, SEZ6L, TNFRSF19, ERBB2, PODXL, FLT4, FCRLB, ERBB3, FGFBP1, LYPD3, CEACAM1, ADAM8, VEGFA, WFDC2, DLL1, IL6, CD160, GZMB

Column: bgz022.nxml--Unnamed_0
Caption: mRNA levels upon exposure to benzo(k)fluoranthene (in vitro, mice cells) and BaP (Oikopleura dioica) (**Table 4**)  PAH that interact with the top DEP between chimney sweeps and controlsSYND1METAP2S100A11TXLNAKLK13IGF1RCXCL13ITGB5GPNMBCEACAM5
Genes (17): IGF1R, VIM, CEACAM5, FADD, SCAMP3, CXCL13, GPNMB, ANXA1, KLK13, ITGB5, METAP2, S100A4, S100A11, SDC1, TCL1A, TXLNA, LYN

Column: bgz022.nxml--Protein
Genes (10): KLK13, CXCL13, S100A11, ITGB5, CEACAM5, GPNMB, METAP2, TXLNA, IGF1R, SDC1
